Source: Rummagene, which extracts columns of genes from supplementary tables. Genes are given as human symbols even where the study used another organism, and not in the table's order.

Genes (6): NCAPD2, TRIOBP, RUNX3, GRPEL1, MRPS23, ITGAM
Column: biomolecules-13-00597.nxml--Gene
Caption: In CD4− PBMCs of GHR-KO pigs (**Table 6**)  Proteins from mass spectrometry dataset. Significantly (p ≤ 0.01), differentially abundant proteins quantified with more than 2 peptides in CD4− PBMCs of GHR-KO pigs (n = 4) compared to WT pigs (n = 5)ITGAMRUNX3NCAPD2TRIOBPGRPEL1MRPS23

Paper: PMC10135491
